Gene lists read by software from the paper's tables and supplementary files (Rummagene). Names were converted to human gene symbols, whatever the organism studied; row order is not kept.

Genes (5): BAX BCL2 GAPDH PCNA TCEAL1
Column: molecules-26-05804.nxml--Target_Gene
Caption: 2 (Bcl-2), BAX and PCNA. The primers used for this procedure are presented in **Table 1**  Primer sequences for the investigated genesp21p53Bcl-2BAXPCNAGAPDH

Paper: PMC8510190
